Gene lists read by software from the paper's tables and supplementary files (Rummagene). Names were converted to human gene symbols, whatever the organism studied; row order is not kept.

Genes (10): CNR1, CNR2, COMT, DRD2, FAAH, GABRA2, GPR55, MGLL, OPRM1, TRPV1
Column: v1.xml-Table_1-Gene

Genes (6): CNR1, CNR2, COMT, FAAH, GABRA2, OPRM1
Column: v1.xml-Table_2-Gene

Paper: PMC3393887
